Paper: PMC6470017
Source: Rummagene, which extracts columns of genes from supplementary tables. Genes are given as human symbols even where the study used another organism, and not in the table's order.

Column: v1.xml-Table_1-Cytokines_Chemokines
Genes (9): CCL2 CXCL10 IL10 IL13 IL15 IL4 IL5 IL6 IL7
